Paper: PMC12979378 (part 1 of 2)
Gene lists read by software from the paper's tables and supplementary files (Rummagene). Names were converted to human gene symbols, whatever the organism studied; row order is not kept.

Column: Table1.xlsx-S3_DEGs_of_T_cells_sub-clusters-Table_S3_Characteristic_markers_of_T_cell_sub-clusters
Genes (2311): RPN1, CENPH, KHDRBS1, RNF125, HLA-B, CTSS, LITAF, MPG, GMFG, CKS2, NRDC, DDX17, PARP8, SELENOH, SH3YL1, PPP1CC, RIC3, TRIAP1, LUC7L2, BAK1, SNU13, RTCA, PSMD2, SMC4, ASAH1, DCP2, CCL5, ATP5MC1, ZNF292, SYTL3, RPS4X, PLEKHO1, CTLA4, HELLS, KLRB1, CST7, HCK, CBLB, BRD2, S100A9, APLP2, NSD3, INPP5D, STK16, EMC9, HMGN1, TBC1D1, TMEM243, NAA10, PAFAH1B1, TFDP2, ILF2, CDKN2A, MRPL18, RAP1B, MRPS16, C22orf39, ARPP19, TAF15, ARMH1, ASCL2, TUBA1A, ENTPD6, KPNA2, CD84, FLII, PSMG2, ATP5F1D, CSNK2B, COPS9, S100A8, SLC16A3, ARF1, SELENOK, RHOC, DPP4, SLTM, POLR2L, PSMB10, CASP12, B2M, SRP72, RPL27, CDC27, ATP6V0B, LILRB2, PSMB6, MTHFD2, MYC, CAPZB, DHRS7, GBP5, PPP1R7, BZW1, HADH, BORCS5, RPS15, CSTA, PDAP1, CCDC88A, JAK2, NENF, CHEK1, IFT25, CHCHD3, FAM120A, GLRX, PGK1, ACADVL, PLGRKT, UNG, ANAPC5, CLTC, EIF2AK2, GGCT, CYRIB, PIH1D1, SNX20, EXOSC9, RPL7A, RAC1, MYADM, ATP6V0E1, RC3H1, SLC75A1, FPR1, STK10, BCAS4, CLSPN, FTL, TCF25, NTAN1, HAT1, NAA50, GSDMD, FGFR1OP2, PSMB8, CALU, LGALS9, BACH2, VPS25, XAF1, PLAAT3, ATP5F1A, KGD4, UBALD2, RANBP1, REEP5, PDE4B, NIN, TIMM8B, DTYMK, RAD23B, TXK, SRSF4, BATF, PTPN7, BST2, YIF1B, DBI, EIF5B, GRN, ITGB1BP1, DDX39A, CHMP7, ILF3, PRDX1, SLC25A5, HSP90B1, CFLAR, CASK, CCDC88B, IFI27L2, ARL4A, SPI1, NDUFB3, CASP3, KLF3, RPL39L, DDT, GUSB, CD40LG, MYD88, RHOA, MCL1, LSM1, RAB1B, MT1F, YWHAH, SH3KBP1, TMSB10, ABCB1, TNFRSF4, WDR11, CYB5B, RER1, RALBP1, ECI1, HMGB1, STMN1, PTBP1, S100B, PYCARD, NOP58, SRSF9, DUSP22, CDCA7, PRDM11, THEMIS, RPL15, CEBPB, S100A11, ARPC1B, NUDT21, TBX21, IMMT, PRDX3, DCAF13, CCT8, PRG3, PTPRC, DNAJC9, RBM17, SAFB, HLA-DPB1, CD53, PTPN22, KLRD1, GBP2, TMBIM6, PDE3B, NFKBIA, UQCRB, RIF1, BEX4, RASSF2, LENG8, SASH3, CD226, EIF2S2, FKBP5, TMEM167A, LRRC45, MRPL10, DCK, PRR11, SP100, PMF1, ITM2A, TXNRD1, DNMT1, CD74, HNRNPR, BLOC1S1, ETFB, DDOST, OAS1, SRPK2, AGPS, OLA1, PSMA7, CD8B, GLIPR2, DOCK11, RHOQ, ARIH2, TSHZ2, RPS4Y1, S100A12, CBX3, IDH2, GTPBP4, LEF1, ARL14EP, SH3BGRL3, PTPRE, ZFP36L1, MXD1, COX7B, ARL6IP1, ZWINT, MX1, TNFRSF1B, CTSH, HLA-DRB5, MAP4K1, TGFBR2, CYC1, DNTTIP2, CD81, RAD23A, NSA2, HIPK3, NUCKS1, UBE2A, ETF1, PRMT2, CST3, DBF4, TIMP1, KIF21A, PSMD3, NDUFB10, RASAL3, CX3CR1, DLGAP5, ZEB2, AURKA, UGP2, EEIG1, PSMD6, CCL4, HNRNPA3, MCM7, CALR, ARHGEF3, USP1, PSMB3, USP15, TUFM, ZNF683, RPS27, CCND2, NAA20, CAPG, CMTM6, ADAM8, STK38, RPL34, RORA, HSBP1, MRPL9, OGA, TMOD3, TRABD2A, TRAPPC2L, CKLF, SMC3, ACTN4, SKAP2, MRPL44, EIF2S1, LAPTM5, ODF2L, ATP5IF1, ZBTB38, MLLT6, LTB, IFI44L, WDR1, EEF1D, RPS2, ODC1, HMGB2, MEA1, TLR1, RANGAP1, ORAI1, EHBP1L1, CCNA2, RAB5C, TES, BEX2, BIRC3, C12orf75, SP110, PAFAH1B3, GART, SDCBP, PSMD11, GIMAP1, MRPL27, RCSD1, TOPBP1, METTL8, CD14, RPS6KB2, PHPT1, SRPK1, EPC1, ZFP36, ARHGDIB, LEO1, SESN1, APBA2, CD59, LGALS1, DEK, TLK1, EIF3I, TIGIT, CCDC88C, DUT, RHEB, SRSF10, DIAPH1, MRPL15, ANKRD11, CCDC18, MT-ATP6, STING1, TMEM154, WNK1, NDUFB6, CD52, MRPL23, UQCRC2, HMGA1, SNF8, UBE2N, TLE5, TC2N, CENPM, CD300A, RNF149, DCTN3, NDUFB2, PFDN2, PLAAT4, SMCHD1, HNRNPD, MYBL1, TAGLN2, PSAP, ARHGAP30, POLE3, EMP3, FXYD5, TROAP, ATP5MC2, BRI3, TNFRSF25, TAPBP, HACD4, KIF20B, CNPY3, H2AZ1, RPL35, MDH1, AURKB, IMPDH1, POLR3K, DTX3L, RPL36A, PSMC3, SNW1, SPCS2, DNAJB11, TNFAIP3, VCP, SH3BP1, RPL36, NCAPD3, LSM3, WDR76, VIM, MBD4, RPS23, SF3B2, SCAF11, CD3D, IL32, GIMAP4, CCM2, FEN1, SRP54, TCERG1, SUZ12, BUB3, KNL1, ITGB1, ADGRE5, ATP5PF, CHCHD2, PLEC, CELF1, VAMP8, SNRPD3, KXD1, GDI2, OXNAD1, H1-3, COX6C, PARP1, TAF1B, SNRPB2, PSMA3, UBE2Q1, CCDC107, CDC123, BAZ1B, MBD2, JUN, GBP4, APOL6, MACROH2A1, PTTG1, AP1S2, BAZ2B, KPNB1, RPL22L1, H1-4, TOMM5, H3-3B, H1-10, TBC1D10C, FKBP8, PHB2, FDPS, KIFC1, IFIT3, USP10, RPL9, DDB2, LFNG, MSH2, ACTG1, GZMK, TMEM238, RPL19, ITGB2, LDHA, BTLA, RPL37, TACC3, CD320, FCN1, ATP5F1B, EEF2, RTRAF, TMEM14C, PLAC8, PF4, TIMM10, FCMR, BABAM1, SUPT16H, MELK, CDC42EP3, SREK1, NAA38, RIOK3, ARID5B, UQCC2, EPSTI1, HSPA5, CBX1, SH3GLB2, FUBP1, NDUFB7, CAPNS1, SRI, RABL6, CEP57, CYTH4, SLA, WSB1, NCKAP1L, CYFIP2, ABTB1, MZT2A, UBR7, SAMD3, RPL26L1, DPP3, RBMX, AHCYL1, CANX, VCL, PSMA2, HLA-DMA, PTPN1, SSR4, CTSB, MARCKS, CALM2, RGCC, TAX1BP1, SGMS1, DENND2D, GPR183, RAD21, SAE1, HSPD1, SPINT2, RAB5IF, LAMTOR1, CARD16, NUF2, NFYB, CCDC82, MLXIP, RPS3A, BOLA3, DOCK2, POLA2, NDUFS6, SARAF, MCUB, TSEN54, DNAJA1, SHMT1, TRIM28, IGF2R, SERPINA1, CENPW, RPL18A, GZMH, CISD2, ATF7IP, HMGXB4, PSMA4, SRM, ITGB3BP, SF3B5, NDUFS8, SMARCC1, SUMO3, EIF1AX, CEP128, DECR1, TSLIG1, WDR54, MTCH2, METAP2, UBB, TRIM8, LMNB2, PGD, TFRC, PARK7, FKBP2, NAP1L4, EXOSC8, CNTRL, CTSZ, BSG, BTG3, ARPC4, COX20, PNKD, AP2M1, BLM, IFI35, SPOCK2, CEP78, RPS10, ACAT2, PXN, RPLP1, NGFR, TNFSF14, POLR2E, DGKA, RPSA, PRR13, POP7, DIP2A, TOMM7, MSRB1, NDUFS3, GHITM, PAFAH1B2, RGS10, PRKCA, RFC4, CTNNB1, IFITM2, IL7R, H2AZ2, MED13L, CFL1, PECAM1, UBA52, EIF4E2, PSMB1, PYHIN1, IFI44, ATAD5, PHB1, MND1, PAG1, TGFB1, POLR2J, PPIH, RCAN3, CARS1, CCDC66, THEMIS2, ACAT1, UQCR10, MZT2B, SRRM2, RRM2, TMEM208, CENPE, UBE2L3, TMIGD2, TMCO1, HDGF, PSMD4, EIF4A3, NCOA1, LAIR2, DUSP21, IER2, MT-ND3, PABPC4, PCSK7, CDKN2D, SPON2, NIBAN1, KIF2A, PFDN5, STAT1, HNRNPH3, RGS18, SNX5, MAX, FOXP3, FKBP11, STOM, UBE2T, CCNY, PRKAR2B, MLEC, GNG5, GSTK1, PSMC1, SRSF5, BAD, CYBA, RPS27L, ZNF207, UBC, TUBA1C, FDFT1, WDHD1, HLA-A, PPP4C, NTHL1, DNAJC11, SFXN1, RPL24, PCNX1, CCNB2, CBX5, NSD2, PTMA, KLRG1, CENPK, MYO1F, LPAR6, PRR5, CENPQ, CCDC124, ARF6, OAS2, NDC80, EVL, LAG3, EIF3K, COPE, PPP1R18, TESC, LMO4, CSK, OPTN, CCAR1, H2AC20, DGKZ, HNRNPA1, SRP19, EZH2, RBM42, TMEM183A, NUTF2, SLAMF6, ASF1B, TUBA1B, UPF3A, CD6, IFITM3, NDUFV1, UBE2I, PDCD1LG2, FBXW5, NUBP1, PSMD8, MAZ, TYMS, SMARCB1, CCND3, ADTRP, NDUFA2, MAF1, DPM1, DYRK1A, NMT2, MYL6B, STXBP2, CYLD, CAVIN2, ADA2, SAC3D1, ITGAE, NUDCD2, NELFCD, UBE2V2, YBX1, ARL4C, FCGR3A, CHST12, H2AX, SIPA1, CXCR6, RAB11FIP1, PFKP, CTSC, SLC2A3, CYTH1, APMAP, RECQL, PGAM1, ATP2A3, LYST, ELOC, GLRX2, CKAP2, IL2RG, DDX60, FDXR, EOMES, PRDX5, NCF1, NINJ1, FOXO1, ALOX5AP, THRAP3, CRIP2, LSP1, ENSA, KLRC1, CKS1B, CNN2, AHSA1, YIPF4, ATF7IP2, PABPC1, SNRPD2, HCLS1, VRK1, ARL6IP5, ANXA5, TPP1, ESYT1, LRP10, TXNIP, PAXX, SELL, RABAC1, SYNE1, HEBP2, MZT1, PIK3IP1, ADRM1, ANTKMT, SNRPB, SVIP, CD7, JOSD2, SFPQ, PPBP, RPL14, GALM, LCOR, GABARAPL1, LAGE3, CENPN, NFATC3, MAL, SMC6, MRPL35, MRPL14, SPC25, ARRDC1, NRM, SEM1, TSEN15, DCTN2, EZR, CSF2RB, ITGB7, SLAMF1, TMEM160, NUDT5, SEC13, ZBTB7A, EWSR1, PPIA, ANXA11, S100A10, MRPS9, COPRS, MAP1LC3B, TTC38, SCP2, BASP1, MCM5, TGFBR3, PCNA, IDS, WASHC3, RPL3, LPGAT1, CCT4, PPT1, ZNF706, E2F2, JPT1, HADHA, LSM2, WIPF1, NMI, DNAJC12, TPST2, HP1BP3, EIF4H, TYROBP, SYNE2, TMX4, IL17RA, PGP, CTDSP1, VMP1, MRPL11, WEE1, IRF1, WTAP, SMDT1, TTC14, RNF214, SRSF7, MRPL13, RUNX1, VDAC3, CSF3R, OSTC, GUK1, PITPNC1, SLC4A10, TMEM204, MRPL4, MICOS10, ACTR3, HOPX, RAPGEF1, PHACTR2, CD8A, GSTP1, ST13, SLX9, BRD10, RAB8A, ERC2, UHMK1, EIF3A, CISD3, PFKL, PRKCH, XRN2, ARHGAP10, ITCH, NDUFV2, CYBB, ZNHIT1, NCAPD2, YPEL3, UBL3, MESD, PTPN18, PDZD11, NUSAP1, FRAT2, TSC22D3, TMPO, PIGX, SLC20A1, FCER1G, LRRFIP1, ARPC5, PCLAF, CORO1A, RPL22, NOP53, POMP, SRP14, SP140, RNF166, TSPO, MRPL21, HAUS8, APOBEC3G, DTL, BANF1, PUM1, ICAM2, CD55, SUB1, CDK2AP2, SH3GLB1, RPS3, SH2D1A, ATP5F1C, PSME1, MCUR1, ARHGDIA, MAT2B, KIF15, HMGN3, ARF5, GLCCI1, TCIRG1, ILK, SERP1, RPL6, RPL32, RPS14, REL, MIS18A, MTHFD1, FAU, SSBP4, GET3, OXCT1, FANCD2, MCMBP, ANAPC11, CEBPD, OAZ1, USP28, FOXP1, PAICS, AHCY, LSM6, RBBP8, HMGN2, XRCC5, VASP, RAD51C, KIF4A, ELOB, DUSP6, NDUFB11, RABGAP1L, LCK, EIF3B, PLEK2, CTSD, TNKS2, TPM4, LRR1, SH3BP5, SRGN, NDUFA1, MCM10, PPM1G, LSM4, RPS20, RUNX2, NCAPH, TOP2A, HNRNPL, TPI1, VPS26A, SELENOM, TKT, ABHD17A, DDX11, HSPA4, TET2, CLIC1, PRKACB, TWF2, UQCRC1, ARL6IP6, SUPT4H1, RTN3, SPC24, MSN, RHOG, TLR2, CALM3, RAB2A, FCRL6, ACTN1, NCOA7, NDUFC1, P4HB, OSTF1, LMAN2, MRPL3, ZYX, TLN1, PHF19, GSPT1, RBBP4, TIMM13, APOL3, MYO1G, GCHFR, LIG1, PRF1, GZMA, IFIT1, CAST, BTN3A2, CPNE1, RPS13, ACOT7, RPL39, CD44, BRCA1, RPS12, RASGRP1, GLRX3, CLEC2D, GLUL, UFD1, TMEM14B, GPRIN3, CAMK4, CD69, MT-ND2, HNRNPUL1, ACTR2, TOP1, SERPINB9, RNF24, AASDHPPT, SNRPE, MPC1, ENO1, PDS5B, IL2RB, GNPTAB, EEF1E1, ATP5PD, COX6A1, BCL7C, RAB8B, MOB1A, GPR174, NUCB2, CDCA5, MACF1, RNF19A, DMXL2, UQCRQ, MAF, TRAF1, HPGD, NDUFB9, PA2G4, RPL13, NUP37, RPL28, SLBP, ID2, TMEM258, NDUFA11, CIAO2A, ACTB, ARPC3, MAP4, SSRP1, CUX1, ZCCHC17, SCAMP2, LGALS3, VPS29, RTF2, MRPL52, BTG1, MCTS1, BTF3, NELL2, ISG15, TAOK3, CDV3, CCT5, CASP4, SUMO2, CHMP2A, HCST, RRP36, VSIR, CDC20, CLPTM1L, EPS15, TRADD, NEDD8, AP3M2, LSM8, CD4, AIFM1, SMC1A, FOS, NFKBIZ, IL6ST, BIN2, TMEM126A, NDUFAB1, ARHGAP11A, FUS, ATP2B4, PMVK, GCA, SPDL1, NHP2, HTATSF1, SAMD9L, GZMB, DNAJC1, CD96, ADA, LARP7, JAML, NCAPH2, CASP1, APEX1, DONSON, CLINT1, TRAF3IP3, TULP4, CRIP1, BTN3A1, ANXA1, CCNB1, CCDC50, ANKRD39, MAN1A2, RTKN2, SLC11A1, RPL12, MT-ND5, MRPL54, ATP5ME, CENPF, CR2, RAB9A, PPP1CB, COX5B, RPL26, ADGRG1, HIKESHI, RPL30, SSR3, PRKCB, MCM3, CHCHD1, IFI16, NOL7, S100A6, RMI2, LYZ, NCOA4, NUCLEOLIN, CD72, HAPSTR1, HSPH1, RNPS1, CPSF6, RPL27A, RPP30, MIS18BP1, NAMPT, FRG1, PTMS, RPL23, CD2BP2, FAS, MRPL12, PRDX6, RAB31, NDUFA12, RPS6, ATP6V1F, CLDND1, PSMG1, HNRNPC, UCP2, SAR1B, HNRNPF, STOML2, MRPS23, TXNDC9, DICER1, IRF2, C1QBP, TERF2IP, CAPZA1, THEM4, LY6E, KRAS, MAT2A, CDC5L, NDUFA13, ETS1, PLEK, SUN2, CDCA8, PSMD7, HMMR, ITGA4, TMSB4X, ATP5PO, SHCBP1, HBB, PSMB9, GPR171, TACC1, RPIA, FCGRT, CLEC2B, NUP210, KIF22, PLP2, BRCA2, CFAP36, ARPC5L, SMAP2, CAMTA1, NELFE, PDLIM2, ADI1, NCAPG2, MAP2K2, IL18R1, DENND4B, RNASET2, BARD1, GPX4, BAX, C1D, C1orf21, CACYBP, CRTAM, PSMC2, MYH9, PSMD13, TIMELESS, TNFSF13B, MAPK11, RXRA, IKZF3, GTF2A2, SLC38A1, S1PR5, STK4, MYO9B, ABRACL, DCXR, TAF10, ATXN10, GPR155, MYL6, RACK1, ZBTB44, MEGF9, DYNLT3, BTG2, CMTM7, HAPLN3, SNRNP25, STK17A, MRPL37, INPP4A, UTRN, NABP2, PPP4R2, RPL8, RPLP0, POLR1H, NDFIP1, PIM3, MT-CO2, SKAP1, NDUFS5, ZBTB16, DDIT4, PSME2, RUNX3, CENPX, GTSE1, COPB1, ARHGAP15, AQP3, RPL41, FERMT3, HSP90AA1, ADH5, QKI, DUSP1, MKI67, CDT1, GOLGA4, ATP5MC3, EID1, PSMD1, RPS7, LAMTOR2, CCDC167, EXOSC3, NABP1, ID3, TCEA1, PRELID1, TMEM123, DRAP1, SPTAN1, TRAT1, SSBP3, CARS2, UXT, FMNL1, TRIR, RBM38, PLCB1, CD2, XRCC6, EIF2S3, FYN, AAMDC, SELENOT, SPN, LIMS1, H2AC11, CCT3, NAGK, HLA-E, PDIA6, RAB11A, CDC25B, HLA-DRB1, POLD3, GSTO1, COX7C, TRIM14, MYL12B, TPGS2, PSMC4, CLEC12A, CFAP20, RFLNB, MT-ND4L, CAMK1D, HSPA8, ATOX1, CITED4, ITM2B, POLA1, NDUFA9, ANAPC15, ITGA2B, SHKBP1, RNASEH2B, DHFR, GNAI3, FH, RFC2, RHOF, PPP2R3C, SUSD3, FGL2, BEX3, RPL7, PRSS23, PIP4K2A, UBE2C, SLC25A37, RAD51AP1, POLR2K, CDK5RAP2, IGSF6, PFDN1, TBC1D4, NAP1L1, LAMTOR5, PPP2R2B, RPS11, PFDN6, IMPDH2, IL2RA, UBA1, NDUFC2, CLTA, CCNI, PRR5L, FGR, RPLP2, SKA2, CMC1, ATAD2, SRA1, ALKBH7, IQGAP1, ACTL6A, SIVA1, KDSR, SMS, RPS21, PSIP1, JUNB, STAT6, CALM1, SAMD9, RPL11, ZAP70, DAZAP2, HYCC2, TUBB4B, RPL18, ABLIM1, CD164, XCL2, PLEKHJ1, HPRT1, UXS1, COA4, NT5C3A, GMPS, EEF1B2, POLD2, TAP1, CD28, TNFRSF1A, MPC2, APBB1IP, RALGDS, EMB, COXFA4, ATP6V0E2, DAZAP1, PTBP3, S100A4, HRAS, CD36, CD99, GATA3, RAB18, CTSW, RPN2, TIPIN, RNF213, NDUFB1, KIF2C, MMS22L, BUD31, MAD2L1, PTPN11, RDX, PSPC1, AKT1, FBXO5, SSNA1, PTP4A2, GPR65, PPA1, TTC1, IL6R, NACA, SERPINB6, ROMO1, SAT1, HOOK3, DAD1, NLRC5, PPIB, ATP5MG, RPL31, MT-CO1, CDKN3, RPL29, LLPH, RNF167, VDAC1, TOMM22, FAM107B, SLC25A11, MAL2, SNX2, RRM1, COPS3, SH3BGRL, A1BG, RPS24, LILRB3, ACP1, ANXA6, NUMB, PTPN12, KMT2C, DPM2, UHRF1, DUSP2, LBR, CHD9, FBXL5, KIF11, CDKN2C, SF3B6, ESCO2, YWHAB, MAP3K1, RPS6KA3, RAD1, ERH, CD160, TRIM22, PSMD12, AKNA, IPCEF1, MANF, HLA-DRA, RBBP7, NDUFS2, TUT7, MFHAS1, MT-ND1, COPZ1, EIF3H, DSTN, STRAP, TBCB, NCAPG, S1PR4, MAPK14, ROCK1, SEC61B, SELPLG, ARAP2, ZNF101, MFAP1, CCDC85B, MAPK1, LST1, BUB1, TMEM50A, OTUB1, KIF14, CHAF1A, SAMD1, SELENOS, ORC6, RMDN1, VMA21, RAN, PRPF38A, WDR83OS, PPIF, SRP9, RSL1D1, PARP14, LTK, STAM, SEC11C, NKG7, MCM6, NHERF1, EVI2B, TCF19, MT-ND4, R3HDM4, KLF13, PICALM, CCDC28B, MIF, TRAPPC1, ARHGAP25, GZMM, TTC39C, GYG1, MT-CYB, PPP2CA, N4BP2, FAM111A, ENY2, LYAR, ATP5PB, FANCI, RBM3, SSBP1, MYBL2, RAB32, MGME1, RPL37A, LYPLA1, PTGER2, DKC1, PCED1B, MOB3A, SPCS3, USP48, PSMB2, SYTL2, TMX1, RPS28, RPA1, LEPROTL1, MTPN, TCP1, MAGOHB, ZDHHC12, POLR2H, VAMP2, NONO, GNB1, RAB37, VDAC2, C8orf76, RPL4, NUDT1, PGLS, CLU, MMADHC, ZC3H4, UBXN4, MORF4L1, MBOAT7, HAUS1, TFDP1, LRRC59, PSMC5, RPS8, SDF2L1, CHCHD10, GNLY, SNRPA, ETFA, SOD2, KLF2, CAPRIN1, DCUN1D5, MRPL47, DUSP12, IFI27L1, MATK, EFHD2, FLNA, SYNRG, ATG16L2, MRPS15, PSMB4, ITGA6, TOMM20, AKAP13, NCF2, COMMD6, SNRPF, USP8, SEPHS1, RPA3, MRPL58, CTSA, SERPINB11, CDC14A, RPS15A, OGFRL1, MRPS34, LDHB, MDH2, ATP5F1E, IDH3G, CCT2, NOP10, TTN, CD82, H3-3A, LIMA1, ATP5MJ, OCIAD2, RPL10A, RPSA2, PEBP1, LDLRAP1, HDAC1, CKAP5, MXD4, NUB1, TMEM71, ASXL1, GLO1, EIF3J, RIPOR2, RGS2, GYPC, DNAJC15, EIF5A, NUP214, DNAJC7, GMNN, CDK4, PTPN6, COX6B1, PCNP, PRKAR1A, SLIRP, SERBP1, RFC1, LCP1, MSH6, EBP, H2AJ, PTPRA, MYL12A, DDX46, PRKDC, RHOH, KIAA0040, PHGDH, BLVRB, DNAJC8, SAMHD1, ACAA2, HPF1, RGS19, IER5, CELF2, DENND10, SERF2, MNDA, HNRNPM, DNPH1, TADA3, CCDC69, DHX15, IK, FOXM1, CPSF3, PTPN4, CPPED1, CLTB, NDUFA8, FKBP1A, DYNC2I2, NDUFB4, INTS6, FHIT, SNRPD1, FIBP, UQCRH, SEC11A, MRPL36, PGRMC1, TEDC1, AURKAIP1, STK24, LRRK2, EML4, POU2F2, KLF6, BZW2, PAPOLA, MRPL17, LSM5, PAQR4, PUF60, AIF1, HNRNPA2B1, DDHD1, GLIPR1, NECAP2, HNRNPU, COX17, CXCR3, RPS16, IFNGR1, ISG20, SMC5, PRIM1, ZKSCAN1, MRPS14, CTNNAL1, GNAI2, SNRNP70, LYN, CDC42SE1, FGFBP2, MX2, AGTPBP1, PRDM1, NRGN, MRPS18C, PSMD14, HERPUD1, ANP32E, COX8A, DDX1, ABI3, HMGB3, CRELD2, PFN1, FAM111B, DPYSL2, PDIA3, IRF7, ELOVL5, SHMT2, HLA-DQB1, CDKN1B, TUBB, MT1E, LAP3, TRIM38, CTBS, GNAQ, NAA16, RPL38, BRI3BP, CLPP, NASP, AHNAK, FKBP3, BRK1, CD3G, ITGAL, GNB2, HINT1, GNG11, FLT3LG, YBX3, TPRKB, IKZF2, ANP32A, LRRN3, PPP1R14B, RPS5, CAP1, CERK, HERC5, CDC42, RPL17, TXNL4A, SNX10, DERL1, TK1, ASPM, PDLIM5, COTL1, ANXA2, COMMD4, RFC3, USP14, TMEM18, CD38, YEATS4, CENPU, CDK1, SLC4A7, MRPL28, PLEKHA1, SGO2, SUCLG1, CCT7, TPT1, MT2A, MRPL22, NLRP1, NOSIP, CCT6A, TNFAIP2, SNRPC, LSM7, CCR6, CEP55, RESF1, CCL4L2, MT-CO3, SNRNP40, MRPS12, DCTPP1, RPS27A, SESN3, PRNP, RAC2, TPX2, PLCG2, ARHGAP26, CWC27, ZNF276, PKM, ZMAT2, MPRIP, LPCAT1, SS18L2, SRSF2, PIM1, SDHB, PSMA5, UBE2S, CAPN2, ECH1, SYNGR2, TMED9, C1orf162, SMARCA5, SRSF3, CTCF, PPP3CA, NME1, IFI6, COA6, TUBB1, CYCS, MAD2L2, PIN1, MAP3K11, CD247, ARPC2, RAP2A, GLRX5, STAT4, RIN3, SATB1, ADAM10, CD47, GAB3, TCF7, GNAS, INTS11, GBP1, PSMG3, RAB29, THOC7, YWHAE, SH2D2A, RPL21, NPM1, CCR7, TSPAN32, ATG3, MT-ND6, DSN1, ATP5MF, PRDX2, SERINC1, GAPDH, SPTBN1, ATP1B3, ADD1, ATRX, RPS17, MIEN1, ATP5MK, SERPINB1, PIM2, UBE2D2, GINS2, SLFN5, XBP1, BCL2, RETREG1, PCBP1, CCPG1, NCR3, TYMP, NPC2, XPO1, RNPEPL1, ATP6V0D1, ATP6V1G1, C12orf57, OFD1, PKN1, NDUFB5, SLC25A6, H2AC6, SGO1, NDUFA6, SLF1, PRPF38B, SNRPG, RAB27A, RBM8A, MRPL51, GTF3C6, CDCA7L, TARDBP, RCC2, DUSP11, IL10RA, DDX5, EIF4G2, NCF4, SET, MRPS33, PRPF40A, AP3B1, CD8B2, RPS19, AP1S1, CASP8, LCP2, HNRNPAB, INPP4B, SQOR, RPS29, TIPRL, COX5A, EIF3L, ACYP1, AP2S1, YWHAQ, ATM, SETD2, POLR2G, DLX2, SORL1, PSMA1, UBE2L6, CEP152, RPS9, UBE2K, ZCRB1, CD27, MCM2, EEF1A1, PARP9, NDUFS7, LGALS12, CHD4, CPVL, HSPA1A, AGTRAP, CCDC34, CFD, BRD7, C21orf58, PXMP2, ANP32B, PREX1, PFDN4, H1-5, HSD17B10, TIMMDC1, CXCR4, DBP, RPL5, UBL5, AP2B1, TRAPPC10, EIF3E, VCAN, ATP8B2, LBH, ARHGEF6, RAP2B, RPS18, TXN, APOBEC3C, APOBEC3H, H4C3, DYNLT2B, PRDM12, ADRB2, PCNT, RPL10, GATAD1, MRPL19, NDUFB8, SERINC5, HIRIP3, TPM3, H2BC9, CORO1B, CFP, HLA-C, NFATC2, MAML2, SOD1, ALYREF, MCM4, RPS25, MTX1, ERN1, CLIC3, YWHAZ, EPB41, IQGAP2, VPS4B, RASSF1, PTGES3, PPIG, EPRS1, ATP2B1, HLA-DPA1, BPTF, CARHSP1, FOXO3, SNAP23, TRIOBP, MIDN, ACAP2, PPP2R5C, RBX1, IDI1, PLEKHF1, PCMT1, FTH1, GRAP2, STIP1, TXNDC17, PDCD4, TESPA1, TIMM17A, PBRM1, STK17B, TPR, EBNA1BP2, TTF2, H1-2, BCL2L12, ARRB2, MPEG1, CCNDBP1, BIRC5, PATL2, UBA2, PAK2, ZFP36L2, PPP1CA, MS4A6A, LMO2, MGST3, ARL6IP4, SMC2, TBCA, MBP, FOSB, NUDC, UBAC1, HSPE1, TALDO1, FCGR2A, NCOR1, CCDC12, COX7A2, ALDH16A1, RBMS1, TMEM109, RPL35A, MRPS11, MLH1, HELB, RNASEH2C, SNRPA1, MRPL16, RALY, MTDH, PCBP2, TM7SF3, SEC61G, SPATS2L, RNF130, CYB561D2, RPS6KA1, RUVBL1, POLDIP2, TNFSF10, JAK1, BLVRA, E2F1, HINT2, PBXIP1, CIAO2B, TMEM63A, DOK2, SLAMF7, FYB1, VBP1, FABP5, SLC25A3, CDC45, LASP1, EIF6, HNRNPK, PPP1R12A, NOP56, CTPS1, SSH2, SUMO1, LLGL2, MAGOH, PSMB7, LMNB1, PDCD5, IFNGR2, B4GALT1, NCK2, UQCRFS1, ARHGAP4, LAMTOR4, MAP3K12, CD63, HLA-F, GNG2, KDM5A, NICOL1, TMEM106C, DYNLL1
